Paper: PMC11591948
Source: Rummagene, which extracts columns of genes from supplementary tables. Genes are given as human symbols even where the study used another organism, and not in the table's order.

Column: biomedicines-12-02592.nxml-Table_1-POSTAR2
Genes (6): FUS, MBNL1, PTBP1, RBM47, TAF15, TARDBP
